Paper: PMC4741987
Gene lists read by software from the paper's tables and supplementary files (Rummagene). Names were converted to human gene symbols, whatever the organism studied; row order is not kept.

Column: oncotarget-06-38107.nxml--Protein_Name
Caption: Supplementary Figure S4A. Detailed information for the 24 identified proteins is provided in Table **1**  Protein spots identified by ESI-Q-TOF MSPGK1ALDOAGAPDHPGAM1DTNAPDIA3CAPN9ANXA6ENO3HSPB1PSME3CATSPERGHNRNPKHSP90AB1HSP90AA1HNRNPA2B1IL18LUC7L2TUBBC1QBPHNRNPCCALM1PTGES3TPRG1
Genes (24): PGAM1 CAPN9 DTNA HNRNPK PGK1 LUC7L2 TUBB C1QBP PTGES3 HNRNPC TPRG1 CATSPERG HSPB1 CALM1 IL18 HSP90AB1 HSP90AA1 ALDOA HNRNPA2B1 PSME3 PDIA3 ANXA6 GAPDH ENO3
